Gene lists read by software from the paper's tables and supplementary files (Rummagene). Names were converted to human gene symbols, whatever the organism studied; row order is not kept.

Genes (23): ALB, AKT1, HRAS, PIK3R1, MAPK1, NR3C1, HSP90AA1, ESR1, CASP3, NOS3, RXRA, AR, MAPK8, MMP9, NOS2, F2, BCL2L1, EGFR, FABP5, RHOA, PRKACA, IGF1, SRC
Column: ECAM2021-5582782.nxml--Gene_names
Caption: AKT1, IGF1, EGFR, MMP9, AR, RXRA, and ESR1 were arranged according to the DC (**Table 2**)  Degree information for core targetsSRCMAPK1NOS2NR3C1ALBHRASNOS3CASP3MAPK8RHOAFABP5HSP90AA1BCL2L1PRKACAPIK3R1F2AKT1IGF1EGFRMMP9ARRXRAESR1

Paper: PMC8382556
